Paper: PMC12319272
Gene lists read by software from the paper's tables and supplementary files (Rummagene). Names were converted to human gene symbols, whatever the organism studied; row order is not kept.

Column: mmr-32-04-13632.nxml-Table_I-Gene
Genes (8): PTGS2, GCLM, NQO1, GCLC, CHAC1, SLC7A11, HMOX1, ACSL4
